Paper: PMC2645918
Gene lists read by software from the paper's tables and supplementary files (Rummagene). Names were converted to human gene symbols, whatever the organism studied; row order is not kept.

Column: v1.xml-Table_4-Human_Ortholog
Genes (51): AASDH RPLP1 BRSK1 RBKS SKIC3 ELOVL7 RNMT HSF4 SIRT2 PIF1 GCN1 GANAB IMMP2L ABCG2 DAPK1 MAT2A KIF11 ACSS1 DIS3 PGLS RPL37 RHAG EIF4A2 PRPF18 ATP5PO IFNA14 GIT1 MAP2K2 HIRA MPV17 CHEK1 NUDT5 HSPA5 CNOT3 STX7 DR1 SNX12 APEX2 EDF1 MYO18B ACAA1 PHKG1 UBE2C EIF4G1 KRAS SYNJ2 HEATR1 TRIM2 VBP1 GABPB2 EIF2B3
